Source: Rummagene, which extracts columns of genes from supplementary tables. Genes are given as human symbols even where the study used another organism, and not in the table's order.

Genes (13): U2AF1 TP53 DNMT3A SRSF2 PHF6 MPL ATM ASXL1 CBL TET2 JAK2 SF3B1 SH2B3
Column: hs9-4-e453-s001.docx-0-Gene_name
Caption: Supplemental Digital Content

Paper: PMC7430226
